Paper: PMC11617377
Gene lists read by software from the paper's tables and supplementary files (Rummagene). Names were converted to human gene symbols, whatever the organism studied; row order is not kept.

Column: mmc2.xlsx-Supplementary_Table_1-Unnamed_8
Genes (53): C1QBP, C1QC, C1QL2, C1QL3, C1QL4, C1QTNF1, C1QTNF3, C1QTNF4, C1QTNF5, C1QTNF9, C1R, C1RL, C1S, C3, CCL2, CD300C, CD8A, CD93, CHI3L1, CRP, CSF2RA, CSF3, CSF3R, CXCL8, DRAXIN, FLT3LG, GFAP, IL10, IL10RA, IL10RB, IL18, IL18BP, IL18R1, IL18RAP, IL1A, IL1B, IL1R1, IL1R2, IL1RAP, IL1RAPL2, IL1RN, IL33R, IL36R, IL6, IL6R, NGRN, NMNAT1, PDGFRA, PDGFRB, RGMA, SMOC1, SPP1, TREM2

Column: mmc2.xlsx-Supplementary_Table_11-Unnamed_1
Genes (5): CHI3L1, CRP, IL1RAP, PDGFRB, SMOC1
